Gene lists read by software from the paper's tables and supplementary files (Rummagene). Names were converted to human gene symbols, whatever the organism studied; row order is not kept.

Genes (8): BTLA, CD200R1, CTLA4, HAVCR2, ICOS, LAG3, TIGIT, TMIGD2
Column: ijms-22-01767.nxml--Receptors
Caption: combinations include VSIR/VSIR, LAG3/LGALS3, TIGIT/NECTIN2, CD200R1/CD200, and SIRPA/CD47, in addition to PDCD1/CD274 or PDCD1LG2 (**Table 1**)  Placental inhibitory immune checkpoint receptor/ligand partnersGeneCD274PDCD1LG2CD80CD86ICOSLGCD276VTCN1C10orf54 (VSIR)HHLA2LGALS9CEACAM1HMGB1FGL1LGALS3CLEC4GPVRPVRL2 (NECTIN2)CD200TNFRSF14CD47

Genes (18): CD200, CD274, CD276, CD47, CD80, CD86, CEACAM1, CLEC4G, FGL1, HHLA2, HMGB1, ICOSLG, LGALS3, NECTIN2, PDCD1LG2, PVR, TNFRSF14, VTCN1
Column: ijms-22-01767.nxml--Unnamed_2

Paper: PMC7916661
